Paper: PMC3839908
Source: Rummagene, which extracts columns of genes from supplementary tables. Genes are given as human symbols even where the study used another organism, and not in the table's order.

Column: pone.0079397.s007.xlsx-Sheet1-All_metabolic_targets_and_their_functions
Caption: in the File_S6. The metabolic functions of the drug targets are listed in the **File_S7**  Metabolic functions of the drug targets. (XLSX)  Click here for additional data file
Genes (20): TYMS, DPYD, PNP, RRM1, GMPS, CMPK1, GMPR, ALAD, IMPDH1, AMPD1, ADA, AMPD2, ADSL, HPRT1, GART, AMPD3, GMPR2, DHFR, PPAT, IMPDH2
